Paper: PMC3621569
Gene lists read by software from the paper's tables and supplementary files (Rummagene). Names were converted to human gene symbols, whatever the organism studied; row order is not kept.

Column: pjab-85-324.nxml--Gene
Caption: many common components, a defect in one structural protein usually leads to severe disorders (**Table 1**)  Congenital human ciliopathies22),52),53)ALMS1NPHP1NPHP4NPHP5/IQCB1NPHP6/CEP290PKD1PKD2PKHD1DNAH5DNAl1BBS1–12Cep290MKS1MKS3OFD1NPHP1–9RPGRDNAH11VANGL1
Genes (13): VANGL1, OFD1, RPGR, MKS1, NPHP4, PKD1, PKD2, DNAH11, PKHD1, NPHP1, DNAH5, TMEM67, ALMS1
